Paper: PMC11126554
Source: Rummagene, which extracts columns of genes from supplementary tables. Genes are given as human symbols even where the study used another organism, and not in the table's order.

Column: 18_2024_Article_5258.nxml-Table_1-Antibody
Genes (5): BCAN, GFAP, PYGM, SLC7A5, TNC

Column: 18_2024_Article_5258.nxml-Table_2-Gene
Genes (31): ALDH18A1, APOE, AQP4, BCAN, BTBD17, CBR3, CSRP1, DMD, ENTPD2, FABP7, FAH, FARP1, GSTM1, GSTM5, HPX, NDRG2, PACSIN3, PADI2, PHKA1, PLPP3, PRDX6, PYGM, RCC2, S100A13, S100A16, SLC20A2, SLC25A18, SNTA1, TRIB2, TST, VCAM1

Column: 18_2024_5258_MOESM5_ESM.xlsx-Table_S5A-Supplementary_Table_5A_Comparisons_of_VWM_patient_and_2b5ho_mouse_brain_regional_proteomes
Genes (19): ALDH18A1, CMTM5, CTSZ, DUSP15, EGFR, EPRS1, GLTP, GSTM3, HMGCS1, IDI1, ITGA6, PYGM, SERPINB1, SHMT2, SYNGR3, THEM4, TNC, TPI1, UFSP2

Column: 18_2024_5258_MOESM5_ESM.xlsx-Table_S5A-Unnamed_1
Genes (220): ACO1, ACTN1, ACYP2, AGFG1, AKR1A1, ALAD, ALDH1B1, ALDH1L1, ANXA1, ANXA4, API5, APOE, AQP1, ARCN1, ARHGDIA, ARHGDIB, ARHGEF2, ARL8B, ATAT1, ATP5F1B, ATP5F1E, ATP5IF1, ATP5ME, ATP5MG, ATP5MK, ATP5PD, ATP5PO, ATP6V1E1, ATP6V1G2, BCAN, BLVRB, C3, CAPG, CARS1, CBX3, CCAR2, CDC42EP2, CDK18, CHCHD3, CHCHD6, CHMP2B, CLIC1, CLIC4, CNN3, CNPY2, COA3, COL6A3, CORO1A, CORO1C, COX5A, COX5B, COX6C, COX7A2L, COX7C, CRK, CTNND1, DDAH2, DDX1, DDX17, DDX39B, DDX6, DEK, DHX15, DNAJB2, DNAJB6, DNAJC8, EEA1, EIF3A, EIF3B, EPDR1, EPRS1, FABP7, FGA, FGG, FIS1, FKBP2, FKBP4, FLNA, FLNC, FSCN1, G3BP1, GLIPR2, GLOD4, GLUD1, GNG7, GSTO1, GSTP1, HAPLN2, HBB, HDAC11, HIBCH, HIGD1A, HNRNPA3, HNRNPD, HNRNPH3, HSPA5, IARS1, IGSF8, ILF2, ILF3, INA, IPO5, IQGAP1, KCTD12, LARS1, LCP1, LIPE, LRRC59, LTA4H, LYPLAL1, MAP1LC3B, MAP6D1, MAPRE2, MBP, MCCC2, MMUT, MOBP, MPI, MRAS, MVD, MYEF2, MYG1, MYO6, NAMPT, NANS, NARS1, NCAN, NDUFA1, NDUFA12, NDUFA13, NDUFA2, NDUFA6, NDUFA7, NDUFB1, NDUFB2, NDUFB3, NDUFB4, NDUFB6, NDUFS5, NDUFS7, NEFL, NEFM, NES, NHERF1, NIBAN1, NIN, NONO, NOS1, NUDC, NUDCD2, OGA, PA2G4, PADI2, PAFAH1B3, PAK2, PAK3, PBXIP1, PCK2, PFN1, PHB2, PMP2, PPA1, PPME1, PRDX3, PREP, PSIP1, PTGDS, PTK2, PTPRZ1, PUF60, PURB, RAB18, RAB6A, RAB6B, RABIF, RARS1, RBM39, RCN1, RHOG, RO60, S100A1, S100B, SAE1, SAMHD1, SCIN, SERPINA1, SERPINH1, SF3B2, SNX5, SPTB, SRP54, SSB, STIP1, STMN1, STMN2, SVIP, SYNCRIP, SYP, TAGLN2, TARS1, TFRC, TIMCC, TKFC, TLN1, TPP2, TUBB2A, TUBB2B, TUBB3, TUBB4B, TXNRD1, UBA1, UBAP2L, UBL4A, USP7, VCAN, VCL, XPO1, XPOT, XRCC5, XRCC6

Column: 18_2024_5258_MOESM5_ESM.xlsx-Table_S5A-Unnamed_4
Genes (109): ACSL3, ACSS2, ADHFE1, AHSG, AIFM3, ALB, ALDH18A1, ALDH1L1, APOA1, APOA2, APOA4, APOD, APOE, APOH, AQP4, ASNS, BCAN, BKGD, BLVRB, BPGM, BTBD17, C1orf198, C3, C8orf82, CA1, CARMIL1, CAT, CBR3, CLU, CMTM5, CNTFR, COX7A1, CP, CRYAB, CTH, CYB5R1, DAG1, DHRS1, DMD, EIF2B2, EIF2B4, EIF2B5, ENPP6, ENTPD2, EPHX1, EPRS1, FAH, FASN, FGB, FXYD1, GC, GOLM2, GPC6, GPRC5B, GRM3, GSTM1, GSTM3, HMGCS1, HPX, HTRA1, IDI1, KNG1, LRRC8C, MAOB, MBP, MOBP, MTARC2, MYO1D, PACSIN3, PHYHD1, PIR, PLIN3, PLPP3, PLXNB1, PRDX1, PSAT1, PSPH, PTPRZ1, PYCR2, PYGB, PYGM, PZP, RCC2, RIDA, S100A13, S100A16, S1PR1, SARDH, SDC4, SERPINA1, SERPINB1, SERPINC1, SERPINF2, SERPINH1, SHMT2, SLC3A2, SLC6A9, SNTA1, SPARC, SPARCL1, TFRC, TNS3, TPPP3, TRIB2, TST, TTR, TTYH1, VCAM1, WARS1

Column: 18_2024_5258_MOESM5_ESM.xlsx-Table_S5A-Unnamed_5
Genes (352): ABAT, ABHD10, ABRAXAS2, ACAA2, ACAD9, ACAT2, ACO2, ACOT7, ACOT8, ACOT9, ACSL4, ACTB, ACTG1, ADAP1, ADD3, ADGRB2, ADH5, AGAP2, AGK, AGL, AGT, AHCY, AHCYL1, AHNAK2, AK3, AKR7A2, ALDH1A1, ALDH2, ALDH4A1, ALDH5A1, ALDH7A1, ALDH9A1, ALDOA, APEH, ARPC1A, ARPC4, ARPC5, ARPC5L, ARRB1, ASAH1, ASRGL1, ATAT1, ATP1B3, ATP5PO, ATP6V1B2, ATP6V1E1, ATP6V1G1, BASP1, BCKDK, BOLA2, BROX, CAB39, CALB2, CAMSAP3, CAPN1, CAPZA1, CAPZB, CARMIL1, CCDC177, CCDC92, CCT3, CCT4, CCT5, CCT8, CDC37, CDC42, CELF4, CEP170, CEP41, CFL1, CFL2, CHMP3, CHORDC1, CHP1, CIAO2B, CNRIP1, CNTN2, COTL1, COX6B1, COX6C, CRAT, CRYM, CRYZ, CRYZL1, CSK, CTBP1, CTSD, CUTA, CYB5R2, CYCS, DBI, DDB1, DDX17, DECR1, DEK, DENR, DLST, DNAJB1, DPYSL2, DPYSL3, DYNLRB1, ECHS1, EFHD2, EIF2S3, ELMO1, ELMO2, ELOB, EML2, ENO2, EPDR1, ERMN, ERP29, ETFA, EZR, FABP3, FAIM2, FBXL18, FECH, FH, FHL1, FNBP1, FSD1L, GABRG2, GAMT, GAPDH, GATM, GBE1, GCA, GDA, GDI2, GFOD1, GHITM, GJA1, GLTP, GLUD1, GMPPA, GNA11, GNG13, GPHN, GRB2, GRHPR, GRM7, GSR, GSTM2, GUK1, GYG1, H3C15, H4C1, HADH, HCN2, HDAC11, HECTD3, HERC4, HIBADH, HNMT, HNRNPA1, HNRNPA2B1, HNRNPA3, HNRNPC, HNRNPH2, HNRNPM, HNRNPU, HPRT1, HSD17B10, HSD17B8, HSDL2, HSPA2, HSPE1, IDH3G, ILF2, ILF3, JAM3, KCNA1, KGD4, KIAA1217, KIF3B, L2HGDH, LCMT1, LDHA, LGI1, LGI4, LRRC8A, LSM14B, LUC7L2, LZIC, MACROH2A1, MAG, MARCKS, MDH1, MPI, MRPL12, MRPL49, MRPS27, MT-ND1, MTFR1L, MTMR9, MTX2, MXRA7, MYEF2, MYO6, NADK2, NAMPT, NAPEPLD, NARS1, NAV1, NDUFA11, NDUFA6, NDUFB7, NDUFS3, NDUFS4, NDUFV1, NDUFV2, NEDD4L, NHERF1, NID1, NIPSNAP3A, NME2, NONO, NPLOC4, NPM1, NUCKS1, NUDT3, OGFRL1, OPALIN, OXR1, PABPC1, PACSIN2, PAFAH1B3, PAICS, PARK7, PCMT1, PDHA1, PDXK, PEBP1, PGAM1, PGAM5, PGM1, PGP, PHAF1, PIK3R2, PIN1, PKM, PMP2, PNP, PNPLA8, PPFIA2, PPIA, PPP1R1B, PPP1R7, PPP2R5A, PPP3CA, PPP3R1, PRDX5, PRDX6, PREPL, PREX1, PRKAA1, PRKCD, PRMT5, PSD3, PSMA7, PSMB7, PSME1, PTCD3, PTGDS, PTPN1, PUDP, QDPR, RAB11FIP2, RABL6, RALY, RAP1A, RBBP4, RBMX, RBP1, RBSN, RDX, RIDA, RPL22, RPL27A, RPL31, RPL34, RPS11, RRAS2, S100A1, S100B, SCG3, SCN1A, SDHA, SELENBP1, SEPTIN4, SERPINB9, SERPINF1, SERPINI1, SGIP1, SH3BGRL, SH3BGRL3, SIRT2, SKIC2, SKP1, SLC1A3, SLC27A1, SLC30A3, SLC4A4, SMAP1, SNAP29, SNCA, SNCB, SNCG, SPAST, SPR, SPTB, SRI, SSR4, ST13, STIP1, STX8, SYNM, SYT2, TALDO1, TCP1, TERF2IP, TIMM13, TKFC, TKT, TMEM126A, TMEM163, TMEM263, TMEM33, TMT1A, TPI1, TPM1, TPM3, TPM4, TPP1, TPT1, TRIM28, TSLIG3B, TTC9B, TXNRD2, UBA52, UQCRB, UQCRC2, VAMP1, VAT1L, VBP1, VCP, VPS4A, VSNL1, VWA1, WDR13, ZFYVE21

Column: 18_2024_5258_MOESM5_ESM.xlsx-Table_S5A-Unnamed_6
Genes (20): ALDOC, CA2, CSRP1, CST3, DAAM2, ECHDC1, EPHX2, FTH1, GLUL, LGI3, NDRG2, PADI2, PCK2, SLC1A2, SLC1A4, SLC25A18, SLC4A1, SLC7A5, TF, TNC

Column: 18_2024_5258_MOESM5_ESM.xlsx-Table_S5A-Unnamed_8
Genes (124): ACADS, ACO1, ACOT11, ACSL3, ACSS2, ADHFE1, AIFM3, AKAP19, ALDH18A1, ALDH1L1, ALDOC, APOH, AQP4, ASL, ASNS, ATP1B3, BPGM, BTBD17, C1orf198, C3, CA1, CARS1, CIRBP, CLU, CRAT, CTH, CYB5R1, DAAM2, DDX21, DMD, DUSP15, ECH1, ECHDC1, EGFR, EIF2B2, EIF2B4, EIF2B5, ENTPD2, EPHX2, EPRS1, ETFDH, FABP7, FADS2, FAH, FAM234A, FARP1, FASN, FN1, FTH1, FXYD1, GC, GLTP, GPT, GRIA1, GRIA4, GSTM1, GSTM3, H1-1, H1-2, HMGCS1, HNMT, HPX, HSPA9, IDI1, ITGA6, LARS1, LYNX1, MAOB, MARCKSL1, METTL26, MLC1, MTARC2, MTHFD1, NADK2, NDUFB9, OSTC, PACSIN3, PADI2, PALS1, PCYT2, PGM1, PHGDH, PHKA1, PHKB, PHKG1, PLEKHB1, PLIN3, PLXNB1, PMCH, PQBP1, PRKAR2B, PSAT1, PYCR2, PZP, RIMBP2, RNPS1, S100A13, S100A16, S100A6, SERPINA1, SERPINB1, SERPINC1, SFXN5, SLC1A4, SLC20A2, SLC25A20, SLC3A2, SLC4A1, SLC6A11, SLC7A5, SNTA1, SPARC, STX1A, SYNGR3, TENM4, TF, TFRC, TNC, TRIB2, TST, TTYH1, TUBB4A, VCAM1, YARS1

Column: 18_2024_5258_MOESM5_ESM.xlsx-Table_S5A-Unnamed_9
Genes (29): ACYP2, ANXA1, AQP1, ATP1B2, ATP8A1, DBI, DDAH1, FLNC, GNG7, HADHA, HADHB, HEPACAM, MADD, MLF2, MRAS, NAMPT, NCAN, PA2G4, PMP2, PPP1R14A, PTGDS, PTPRZ1, RAB5B, S100A1, SERPINH1, SLC1A3, TSC22D4, VCAN, XPOT

Column: 18_2024_5258_MOESM5_ESM.xlsx-Table_S5A-Unnamed_10
Genes (5): ALDH1A1, APOE, NDRG2, PYGM, SHMT2

Column: 18_2024_5258_MOESM5_ESM.xlsx-Table_S5A-Unnamed_12
Genes (103): ABCB9, ABHD6, ADHFE1, AKR1B1, ALDH18A1, ALDH1L1, APOA1, APOA4, APOD, APOH, AQP4, ARMC10, BCAN, BLVRB, BPGM, BTBD17, C3, CA1, CKM, CLDN11, CLIC1, CLU, CST3, CTH, CYB5R1, DAAM2, DHRS1, DMD, EIF2B2, EIF2B4, EIF2B5, ENPP5, ENPP6, ENTPD2, EPHX2, EPRS1, FAH, FBXO2, FN1, FTH1, FXYD1, GC, GPRC5B, GRM3, GSTM1, GSTM3, HAPLN1, HMGB3, HPX, HSPA9, ITGAV, ITGB8, KBTBD11, KNG1, LGI3, LGMN, LY6H, MPC1, MT-ND3, NDUFS7, NIT2, OPALIN, PADI2, PCK2, PHGDH, PLIN3, PLPP3, PLXNB1, PRODH, PSAT1, PSMA5, PYCR2, PZP, RAB3B, RRP1, S100A13, S100A16, S1PR1, SDC4, SDF2L1, SEMA7A, SERPINA1, SERPINB1, SERPINC1, SERPINF2, SLC12A5, SLC1A2, SLC1A4, SLC3A2, SLC4A1, SLC7A5, SNTA1, TF, TFRC, TRIB2, TST, TTYH1, TTYH3, UFM1, VCAM1, VDAC3, WARS1, YARS1

Column: 18_2024_5258_MOESM5_ESM.xlsx-Table_S5A-Unnamed_13
Genes (30): ACYP2, ALDH1A1, ANXA1, AQP1, ATP1B2, ATP8A1, DBI, DDAH1, FLNC, GNG7, HADHA, HADHB, HEPACAM, MADD, MLF2, MRAS, NAMPT, NCAN, NDRG2, PA2G4, PMP2, PPP1R14A, PTGDS, PTPRZ1, RAB5B, S100A1, SLC1A3, TSC22D4, VCAN, XPOT

Column: 18_2024_5258_MOESM5_ESM.xlsx-Table_S5A-Unnamed_16
Genes (105): ACADS, ACO1, ACOT11, ACSL3, ADHFE1, AIFM3, AKAP19, ALDH18A1, ALDH1L1, APOH, AQP4, ASL, ASNS, ATP1B3, BPGM, BTBD17, C3, CA1, CARS1, CIRBP, CLU, CRAT, CTH, CYB5R1, DAAM2, DDX21, DMD, DUSP15, ECH1, ECHDC1, EGFR, EIF2B2, EIF2B4, EIF2B5, ENTPD2, EPHX2, EPRS1, ETFDH, FADS2, FAH, FAM234A, FARP1, FN1, FXYD1, GC, GPT, GRIA1, GRIA4, GSTM1, H1-1, H1-2, HMGCS1, HNMT, HPX, HSPA9, IDI1, ITGA6, LARS1, LYNX1, MAOB, METTL26, MLC1, MTARC2, MTHFD1, NADK2, NDUFB9, OSTC, PACSIN3, PALS1, PCYT2, PHGDH, PHKA1, PHKB, PHKG1, PLXNB1, PMCH, PQBP1, PRKAR2B, PYCR2, PZP, RIMBP2, RNPS1, S100A13, S100A16, S100A6, SERPINA1, SERPINB1, SERPINC1, SFXN5, SLC1A4, SLC20A2, SLC25A20, SLC3A2, SLC6A11, SNTA1, SPARC, SYNGR3, TENM4, TNC, TRIB2, TST, TTYH1, TUBB4A, VCAM1, YARS1

Column: 18_2024_5258_MOESM5_ESM.xlsx-Table_S5A-Unnamed_17
Genes (448): ABAT, ABHD16A, ACAT2, ACO2, ACOT7, ACTR1A, ADD3, ADSS2, AGTPBP1, AHCY, AHCYL1, AHNAK2, AKR7A2, ALDH2, ALDH4A1, ALDH5A1, ALDH7A1, ALDH9A1, ALDOA, ANK2, ANLN, ANXA1, ANXA2, APEH, APOD, AQP1, ARFGAP2, ARRB1, ASAH1, ASPA, ATAD3A, ATP2A2, ATP2B1, ATP2B2, ATP2B4, ATP5ME, ATP6V0A1, ATP6V0D1, ATP6V1B2, ATP6V1E1, BAG2, BASP1, BCAN, BCAS1, BIN1, BSN, C1QBP, CA14, CAB39, CACYBP, CAD, CALB1, CALCOCO1, CALD1, CAMSAP3, CAP1, CAPN1, CAPZB, CARNS1, CASKIN1, CAVIN1, CCT3, CCT4, CCT5, CCT8, CDC42, CDC42EP1, CDH13, CFL1, CFL2, CHCHD3, CHD4, CHMP1A, CHMP4B, CKAP4, CLIC4, CLIP2, CLPB, CNDP2, CNP, CNTN2, COA3, COL1A2, COL6A1, COL6A3, COMMD3, COPS4, COX7A2L, CPNE1, CRTAC1, CRYAB, CRYL1, CRYZ, CSNK1E, CSRP1, CTNND1, CUL5, CYB5B, CYB5R2, DARS1, DBI, DCLK2, DCTN2, DCTN3, DCTN4, DDAH2, DDB1, DDX5, DLD, DLG4, DNAJA2, DNAJB1, DNAJC6, DNM3, DOCK1, DOCK5, DPP10, DPP6, DPYSL2, DPYSL5, DYNC1LI1, DYNC1LI2, DYNLRB1, ECHS1, EEA1, EEF1E1, EFHD1, EIF2A, EIF3J, ELMO1, EMD, ENO2, ENOPH1, ENPP6, EPB41L2, EPN2, ERMN, ETFA, EZR, FABP3, FABP5, FAM177A1, FARSA, FBL, FBXO2, FGA, FGB, FKBP4, FLNA, FLNB, FLNC, FLOT2, FSCN1, FXR1, FYTTD1, GAS7, GCLC, GDI1, GDI2, GLIPR2, GLOD4, GLUD1, GLUL, GNA13, GNG2, GNG3, GNG7, GPC1, GPD1, GPD1L, GPD2, GRHPR, GRM3, H1-2, H1-4, H3C15, H4C1, HAPLN2, HAPLN4, HDAC11, HDHD2, HEBP1, HGS, HIGD1A, HINT1, HINT3, HIP1, HIP1R, HK1, HNRNPA1, HNRNPA2B1, HNRNPA3, HNRNPH2, HSD17B10, HSD17B8, HSDL2, HSPA2, HSPA5, HSPA6, HSPB8, HSPE1, IARS1, ICAM5, IDH2, ILF2, IPO5, ITPR1, KCNAB2, KHDRBS3, KIF5A, KPNA4, L1CAM, LAMB2, LARS1, LDHA, LDHB, LGALS1, LGALS3BP, LGI3, LIPE, LLGL1, LMNB1, LMNB2, LUZP1, MAG, MAP2, MARCKS, MAT2A, MBP, MCCC2, MDH1, MDH2, MINDY1, MOBP, MPI, MRPS23, MTFR1L, MYEF2, MYO1D, MYO1E, MYO6, NAA10, NAE1, NAGK, NAPG, NARS1, NASP, NAXE, NCALD, NCEH1, NCSTN, NDUFA13, NDUFAF3, NDUFB2, NDUFB6, NDUFV1, NEBL, NEFH, NES, NGEF, NHERF1, NIPSNAP1, NME1, NME2, NPTN, NT5DC3, NUCKS1, NUCLEOLIN, NUDC, OMG, OPA3, OPALIN, OXR1, PA2G4, PABPC1, PAFAH1B2, PAFAH1B3, PAK1, PAK2, PALM2AKAP2, PCLO, PCMT1, PCSK1N, PDE1C, PEA15, PEF1, PEPD, PFDN2, PFDN4, PFDN5, PFDN6, PFKFB2, PGM3, PHB1, PHB2, PICALM, PIP4K2C, PITHD1, PKM, PLCL1, PLP1, PLS3, PLXNA1, PMP2, PMPCA, PNMA6F, PPP1R14A, PPP3CA, PPP3R1, PRDX1, PRDX2, PRDX5, PRDX6, PRKAR2A, PSD3, PSMA3, PSMB6, PSMD14, PTGDS, PTPA, PTPN11, PTPRE, PYGL, QDPR, RAB11FIP5, RAB12, RAB3A, RAB3D, RAB5B, RABIF, RACK1, RAD23B, RALA, RALY, RAP1A, RASAL1, RCN1, RDH13, RDX, RELCH, RHOA, RHOG, RHOT1, RIDA, RNH1, RPL14, RPL18, RPL22, RPL23A, RPL27, RPL27A, RPL28, RPL32, RPL34, RPL35A, RPL7, RPL7A, RPS18, RTCA, RTN3, S100A1, S100B, SCAMP3, SCG2, SCOC, SCRN1, SEC22B, SELENBP1, SEPTIN10, SEPTIN4, SEPTIN7, SEPTIN8, SEPTIN9, SERPINB6, SERPINH1, SFXN1, SFXN3, SIRT2, SKP1, SLC17A7, SLC25A24, SLC27A4, SLC8A2, SNCG, SPTB, SRI, SRP68, SRP9, SRSF2, SRSF7, SRXN1, ST13, STAM, STAT5B, STIP1, STK32C, STK38L, STOM, STX12, STX1B, STX7, SUGT1, SV2A, SYN1, SYN2, SYNM, SYP, SYT7, TFAM, TFG, THNSL1, TMEM263, TMPO, TNR, TOMM22, TPD52, TPD52L1, TPI1, TPM1, TPM3, TPM4, TPP1, TPP2, TPPP3, TPT1, TRIM2, TRIM28, TSNAX, TTC1, TTC9B, TUBB2A, TUBB2B, UBE2O, UPF1, USP47, VAMP1, VAMP2, VAT1, VCAN, VPS53, VSNL1, VWA8, WDR44, WNK1, YWHAB, YWHAE, YWHAQ, YWHAZ

Column: 18_2024_5258_MOESM5_ESM.xlsx-Table_S5A-Unnamed_18
Genes (24): ACSS2, ALDH1A1, ALDOC, APOE, C1orf198, FABP7, FASN, FTH1, GLTP, GSTM3, MARCKSL1, NDRG2, PADI2, PGM1, PLEKHB1, PLIN3, PSAT1, PYGM, SHMT2, SLC4A1, SLC7A5, STX1A, TF, TFRC

Column: 18_2024_5258_MOESM5_ESM.xlsx-Table_S5A-Unnamed_20
Genes (87): ABCB9, ABHD6, ADHFE1, AKR1B1, ALDH18A1, ALDH1L1, APOA1, APOA4, APOH, AQP4, ARMC10, BLVRB, BPGM, BTBD17, C3, CA1, CKM, CLDN11, CLIC1, CLU, CST3, CTH, CYB5R1, DAAM2, DHRS1, DMD, EIF2B2, EIF2B4, EIF2B5, ENPP5, ENTPD2, EPHX2, EPRS1, FAH, FN1, FXYD1, GC, GPRC5B, GSTM1, HAPLN1, HMGB3, HPX, HSPA9, ITGAV, ITGB8, KBTBD11, KNG1, LGMN, LY6H, MPC1, MT-ND3, NDUFS7, NIT2, PCK2, PHGDH, PLPP3, PLXNB1, PRODH, PSMA5, PYCR2, PZP, RAB3B, RRP1, S100A13, S100A16, S1PR1, SDC4, SDF2L1, SEMA7A, SERPINA1, SERPINB1, SERPINC1, SERPINF2, SLC12A5, SLC1A2, SLC1A4, SLC3A2, SNTA1, TRIB2, TST, TTYH1, TTYH3, UFM1, VCAM1, VDAC3, WARS1, YARS1

Column: 18_2024_5258_MOESM5_ESM.xlsx-Table_S5A-Unnamed_21
Genes (452): ABAT, ABHD16A, ACAT2, ACO2, ACOT7, ACSS2, ACTR1A, ADD3, ADSS2, AGTPBP1, AHCY, AHCYL1, AHNAK2, AKR7A2, ALDH1A1, ALDH2, ALDH4A1, ALDH5A1, ALDH7A1, ALDH9A1, ALDOA, ALDOC, ANK2, ANLN, ANXA1, ANXA2, APEH, AQP1, ARFGAP2, ARRB1, ASAH1, ASPA, ATAD3A, ATP2A2, ATP2B1, ATP2B2, ATP2B4, ATP5ME, ATP6V0A1, ATP6V0D1, ATP6V1B2, ATP6V1E1, BAG2, BASP1, BCAS1, BIN1, BSN, C1QBP, C1orf198, CA14, CAB39, CACYBP, CAD, CALB1, CALCOCO1, CALD1, CAMSAP3, CAP1, CAPN1, CAPZB, CARNS1, CASKIN1, CAVIN1, CCT3, CCT4, CCT5, CCT8, CDC42, CDC42EP1, CDH13, CFL1, CFL2, CHCHD3, CHD4, CHMP1A, CHMP4B, CKAP4, CLIC4, CLIP2, CLPB, CNDP2, CNP, CNTN2, COA3, COL1A2, COL6A1, COL6A3, COMMD3, COPS4, COX7A2L, CPNE1, CRTAC1, CRYAB, CRYL1, CRYZ, CSNK1E, CSRP1, CTNND1, CUL5, CYB5B, CYB5R2, DARS1, DBI, DCLK2, DCTN2, DCTN3, DCTN4, DDAH2, DDB1, DDX5, DLD, DLG4, DNAJA2, DNAJB1, DNAJC6, DNM3, DOCK1, DOCK5, DPP10, DPP6, DPYSL2, DPYSL5, DYNC1LI1, DYNC1LI2, DYNLRB1, ECHS1, EEA1, EEF1E1, EFHD1, EIF2A, EIF3J, ELMO1, EMD, ENO2, ENOPH1, EPB41L2, EPN2, ERMN, ETFA, EZR, FABP3, FABP5, FABP7, FAM177A1, FARSA, FASN, FBL, FGA, FGB, FKBP4, FLNA, FLNB, FLNC, FLOT2, FSCN1, FXR1, FYTTD1, GAS7, GCLC, GDI1, GDI2, GLIPR2, GLOD4, GLTP, GLUD1, GLUL, GNA13, GNG2, GNG3, GNG7, GPC1, GPD1, GPD1L, GPD2, GRHPR, H1-2, H1-4, H3C15, H4C1, HAPLN2, HAPLN4, HDAC11, HDHD2, HEBP1, HGS, HIGD1A, HINT1, HINT3, HIP1, HIP1R, HK1, HNRNPA1, HNRNPA2B1, HNRNPA3, HNRNPH2, HSD17B10, HSD17B8, HSDL2, HSPA2, HSPA5, HSPA6, HSPB8, HSPE1, IARS1, ICAM5, IDH2, ILF2, IPO5, ITPR1, KCNAB2, KHDRBS3, KIF5A, KPNA4, L1CAM, LAMB2, LARS1, LDHA, LDHB, LGALS1, LGALS3BP, LIPE, LLGL1, LMNB1, LMNB2, LUZP1, MAG, MAP2, MARCKS, MARCKSL1, MAT2A, MBP, MCCC2, MDH1, MDH2, MINDY1, MOBP, MPI, MRPS23, MTFR1L, MYEF2, MYO1D, MYO1E, MYO6, NAA10, NAE1, NAGK, NAPG, NARS1, NASP, NAXE, NCALD, NCEH1, NCSTN, NDRG2, NDUFA13, NDUFAF3, NDUFB2, NDUFB6, NDUFV1, NEBL, NEFH, NES, NGEF, NHERF1, NIPSNAP1, NME1, NME2, NPTN, NT5DC3, NUCKS1, NUCLEOLIN, NUDC, OMG, OPA3, OXR1, PA2G4, PABPC1, PAFAH1B2, PAFAH1B3, PAK1, PAK2, PALM2AKAP2, PCLO, PCMT1, PCSK1N, PDE1C, PEA15, PEF1, PEPD, PFDN2, PFDN4, PFDN5, PFDN6, PFKFB2, PGM1, PGM3, PHB1, PHB2, PICALM, PIP4K2C, PITHD1, PKM, PLCL1, PLEKHB1, PLP1, PLS3, PLXNA1, PMP2, PMPCA, PNMA6F, PPP1R14A, PPP3CA, PPP3R1, PRDX1, PRDX2, PRDX5, PRDX6, PRKAR2A, PSD3, PSMA3, PSMB6, PSMD14, PTGDS, PTPA, PTPN11, PTPRE, PYGL, QDPR, RAB11FIP5, RAB12, RAB3A, RAB3D, RAB5B, RABIF, RACK1, RAD23B, RALA, RALY, RAP1A, RASAL1, RCN1, RDH13, RDX, RELCH, RHOA, RHOG, RHOT1, RIDA, RNH1, RPL14, RPL18, RPL22, RPL23A, RPL27, RPL27A, RPL28, RPL32, RPL34, RPL35A, RPL7, RPL7A, RPS18, RTCA, RTN3, S100A1, S100B, SCAMP3, SCG2, SCOC, SCRN1, SEC22B, SELENBP1, SEPTIN10, SEPTIN4, SEPTIN7, SEPTIN8, SEPTIN9, SERPINB6, SFXN1, SFXN3, SIRT2, SKP1, SLC17A7, SLC25A24, SLC27A4, SLC8A2, SNCG, SPTB, SRI, SRP68, SRP9, SRSF2, SRSF7, SRXN1, ST13, STAM, STAT5B, STIP1, STK32C, STK38L, STOM, STX12, STX1A, STX1B, STX7, SUGT1, SV2A, SYN1, SYN2, SYNM, SYP, SYT7, TFAM, TFG, THNSL1, TMEM263, TMPO, TNR, TOMM22, TPD52, TPD52L1, TPI1, TPM1, TPM3, TPM4, TPP1, TPP2, TPPP3, TPT1, TRIM2, TRIM28, TSNAX, TTC1, TTC9B, TUBB2A, TUBB2B, UBE2O, UPF1, USP47, VAMP1, VAMP2, VAT1, VCAN, VPS53, VSNL1, VWA8, WDR44, WNK1, YWHAB, YWHAE, YWHAQ, YWHAZ

Column: 18_2024_5258_MOESM5_ESM.xlsx-Table_S5A-Unnamed_22
Genes (20): APOD, APOE, BCAN, ENPP6, FBXO2, FTH1, GRM3, GSTM3, LGI3, OPALIN, PADI2, PLIN3, PSAT1, PYGM, SERPINH1, SHMT2, SLC4A1, SLC7A5, TF, TFRC

Column: 18_2024_5258_MOESM5_ESM.xlsx-Table_S5B-Supplementary_Table_5B_Proteins_with_differential_expression_in_both_2b5ho_mice_and_VWM_patients_These_proteins_change_in_the_same_direction
Genes (36): ALDH1A1, ALDOC, APOD, APOE, BCAN, C1orf198, CA2, CSRP1, CST3, DAAM2, ECHDC1, ENPP6, EPHX2, FASN, FBXO2, GLTP, GLUL, GSTM3, LGI3, MARCKSL1, NDRG2, OPALIN, PADI2, PCK2, PGM1, PLEKHB1, PLIN3, PYGM, SERPINH1, SHMT2, SLC1A2, SLC25A18, SLC7A5, STX1A, TF, TNC
